Paper: PMC4773992
Gene lists read by software from the paper's tables and supplementary files (Rummagene). Names were converted to human gene symbols, whatever the organism studied; row order is not kept.

Column: v1.xml-Table_A_1-Nearest_gene
Genes (5): CYP24A1, DHCR7, CYP2R1, GC, CYP27B1
